Paper: PMC4339951
Source: Rummagene, which extracts columns of genes from supplementary tables. Genes are given as human symbols even where the study used another organism, and not in the table's order.

Column: v1.xml-Table_1-Human_Gene
Genes (13): ATF6 BMPR2 DYNLL2 FGFR3 NCBP2L NEK2 NPVF PLS3 PPARG RNF149 RXRA STRN USO1
